Paper: PMC5427523
Source: Rummagene, which extracts columns of genes from supplementary tables. Genes are given as human symbols even where the study used another organism, and not in the table's order.

Column: 13046_2017_Article_525.nxml--Genes
Caption: was extracted using TRIzol Reagent (Invitrogen, Carlsbad, CA, USA). Complementary DNA was generated from **1**  RT-PCR primersLPCAT1LPCAT2LPCAT3LPCAT4GAPDH
Genes (5): GAPDH LPCAT1 LPCAT2 LPCAT3 LPCAT4
